Gene lists read by software from the paper's tables and supplementary files (Rummagene). Names were converted to human gene symbols, whatever the organism studied; row order is not kept.

Genes (11): F7, F3, MAMLD1, F8, F10, F12, F9, F5, ATP5PF, F2, F11
Column: ISRN.PHARMACEUTICS2013-137238.nxml--Formulation_code
Caption: The values of n with regression coefficient of all the formulations are shown in **Table 8**  Release kinetics data of the Formulations F1–F18R 2F1F2F3F4F5F6F7F8F9F10F11F12F15F16F17F18

Paper: PMC3880749
